Paper: PMC5770691
Gene lists read by software from the paper's tables and supplementary files (Rummagene). Names were converted to human gene symbols, whatever the organism studied; row order is not kept.

Column: Data_Sheet_1.docx-0-Gene
Caption: Click here for additional data file
Genes (25): UTP23, TGFBI, SCML4, SAE1, SPTBN1, JAK3, RB1CC1, NDUFS6, POLR2B, NUBPL, RLIM, SLC15A4, CCR5, EMC10, NPAP1, EFCAB14, MMP19, N4BP2, BRWD1, IGFALS, KCTD20, CLSTN1, RABL6, FAM193B, SH2B1
